Paper: PMC10551162
Source: Rummagene, which extracts columns of genes from supplementary tables. Genes are given as human symbols even where the study used another organism, and not in the table's order.

Column: Table2.XLSX-IRLs-immuneGene
Caption: Click here for additional data file
Genes (751): KLRD1, FGF18, HNF4A, FIGNL2, NR5A1, IL27RA, TMSB15B, GDF10, NCK1, RFXANK, PIK3R5, RBP4, DHX58, SBDS, GREM2, LILRB3, NR0B2, CD48, SPAG11A, PTGDS, PYY, PDGFD, RAET1E, IFI30, LIF, NPPA, RELB, NFYC, EDNRA, CD14, PLXNC1, REG3G, SH2D1B, IL21R, LTB, IL12RB1, CCL4L2, OBP2A, CHUK, PLCG1, PRKCQ, SSTR1, NRG3, INSL4, HTR3E, PTGER3, CCL25, IL17RC, CGB8, GKN1, NOD2, HTR3A, CXCR4, CDC42, EGFR, IGF1R, TAFA4, IL2RG, KIR2DL1, PGF, CD22, PCSK1, PSMD11, BPI, SEMA6B, FABP4, APOBEC3H, FGF19, CRABP1, UBXN1, SDC2, OSMR, AKT1, HCST, BCL3, FABP12, MAP2K1, HLA-C, SP1, LEFTY1, PPY, S100B, SPAG11B, TNFRSF11B, FGF5, PRF1, KIR2DL3, VEGFC, NTF4, CCL22, PTGDR, CCL18, THBS1, C3, KL, APLNR, RAC2, INHBE, LIMS1, GALP, NOS2, BMPR1B, GAST, PGC, SLPI, TGFB2, LCK, SEMA5A, NR2C2, FLT3, CD3G, CLCF1, IL18RAP, S100G, STAT1, TNFRSF1B, VIM, IL22RA2, FAS, PSMC1, LTBP3, NR6A1, RORA, ESRRB, INSL6, FURIN, PRLR, PPBP, MSTN, CXCL5, OGN, RXRG, NAMPT, IAPP, PSMD2, RETNLB, IDO1, ICAM2, CMTM1, LTBP2, CCN2, CTSS, IRF9, GMFB, IRF1, NR5A2, ESR2, IFIH1, LHB, ZC3HAV1L, NGFR, CLEC11A, HLA-E, CD209, LYZ, IL12A, IL11RA, FGA, BMP7, TNFRSF10B, PTPN6, CNTFR, LCN2, OSM, SLC11A1, TAFA3, CMTM7, RAF1, DMBT1, TXLNA, IL2RB, PRTN3, FAM3D, FGR, BDNF, GCG, PIK3R2, HLA-DMB, TNFSF11, SEMG2, GDNF, CCR1, SERPIND1, BECN1, IRF7, CSF3R, CDK4, ADCYAP1R1, CSPG5, FGF14, SRC, NOX3, IL20RA, CCL14, PCSK2, ANGPTL5, ECD, PDGFA, GDF5, SSTR2, ORM1, CST4, AGTR2, CCL3, CRHR2, HTR3C, ELANE, GFAP, OASL, CCRL2, PPIA, HLA-DQB1, GNRH1, FGFR1, SEMA6D, BMP6, CD72, MAPK14, IFNK, TNFRSF19, LCN15, AR, ANXA6, PRDX2, CCR6, AGT, TXK, INHBB, IL16, CXCL9, TNFSF13, NUDT6, TLR8, DDX17, INPP5D, VIPR2, PMCH, LCN6, IRF3, PRLH, NFKB1, VAV1, REG1A, MUC4, LCN8, RXRB, BACH2, CD79A, PDCD1, PENK, RORB, SERPINA3, RLN3, PGR, AREG, RNASE2, SHC3, FGF23, IL33R, CALCB, S100Z, S100A12, IL19, TYROBP, APOD, TNFRSF4, COLEC10, PTPRC, ADAR, CTSE, OPRK1, NR4A1, ACVRL1, CMKLR1, PIK3CA, FGF4, PAK3, GMFG, HLA-DRB5, LBP, FLT4, PIK3CD, CYLD, RSAD2, CCL19, CD3E, IL12B, TYMP, UCN, CCL4, GSK3B, PF4V1, MAPK1, ZYX, MAPK8, CXCL6, PRLHR, TRH, TEK, TSHB, FGF10, AMELX, ADRM1, CSF2, IL7R, CCL23, NR2C1, LGR5, ICOS, RIGI, TRIM22, KLRC1, PTK2, BPHL, SOCS1, HTR3B, PSME3, TGFBR3, PPARG, CD1D, DKK1, HLA-B, HLA-DRB1, C3AR1, CXCR5, S100A1, TGFBR1, CD40LG, CCL24, IGF2R, NPPB, DCD, SEMA6A, CSF3, GDF7, PTH1R, TAP2, DEFA3, CD244, GNRHR, SFTPA1, RABEP1, IL10RA, CCR4, PSMD6, AZU1, PSMD5, LTA, CD8A, CCR9, ADIPOR2, SST, MPO, SPINK5, CRIPTO, FGF13, CCR10, CXCL12, CCL2, PSMD8, PTGFR, LCN10, CCR5, PLXNA4, ICAM1, PRKCA, CHGB, ELN, PTHLH, CHIT1, ITGAL, CD70, MX1, VCAM1, CACYBP, IFNAR2, NTF3, BMPR1A, PRL, BRAF, CSF1R, CTLA4, CRIM1, KLRC2, TBK1, FGFR2, ANGPTL3, ACVR1B, KNG1, IL5RA, UBR1, PDGFRA, GPHA2, TAP1, CCR8, SFTPA2, GLP1R, PRKCB, CELA1, PDGFRL, PSME2, DEFA6, DCK, PIK3CG, LMBR1, PROC, GNLY, RLN1, GLP2R, BMP4, INHA, TAFA2, GZMB, CRP, DEFB124, CALCA, PAK6, NRTN, PLCG2, PDIA2, FCGR2B, CYSLTR2, SLC40A1, PLXNB1, HDAC1, APOBEC3G, DLL4, UCN3, ARTN, ACTA1, STAT3, TK2, CRLF3, ELAVL1, CYBB, NFAT5, PDGFRB, GUCA2A, HLA-DPB1, S1PR1, IKBKE, IL1A, LTF, KDR, NFYB, TNFSF13B, IGF2, PDYN, CBL, EDNRB, NPPC, LAT, A2M, CCL21, WFDC2, TNFRSF13B, CMTM3, PI15, AMHR2, NR1D2, EPGN, NDP, MC4R, JAG1, EIF2AK2, NTS, F2R, PNOC, FGF17, TNFRSF11A, FCER1G, ISG20L2, PTH, IFNG, PAEP, PMP2, NR1H3, SEMA3E, CGB5, TGFBR2, CD4, FGF12, TNFRSF14, DAXX, HLA-DPA1, OLR1, IL1R2, PPP3CC, ANGPTL2, SCGB3A1, ITGB2, TYK2, ALB, GDF11, TAFA5, IL27, NR1H4, AVPR1B, ORM2, HLA-DQA1, KLRC3, OAS1, ESR1, SH2D1A, NR1I2, KIR2DL4, S100A6, IFNAR1, CD247, FCGR3A, SLC10A2, PPP3R1, MSR1, HTN3, IREB2, S100A13, KRAS, IL7, SOS2, CCN1, GIP, INSR, GRB2, DUOX2, NFYA, TNFSF18, PSMD10, FGF9, CD1A, CCL13, HLA-DRA, WNT5A, TNFRSF17, JAK1, FGF8, STC1, SEMA6C, PROK2, NR1H2, ANGPT4, AGER, MASP1, NOX4, PSME1, B2M, IL20RB, BTK, GHRH, NOX1, PF4, HSPA1B, HLA-A, ABCC4, AP3B1, TNC, CTF1, HLA-F, PPP3CB, CXCR6, NR2F1, MCHR1, NENF, MARCO, FPR2, NODAL, ARRB1, GPR33, CCR7, CXCL10, SEMG1, ITK, R3HDML, INHBA, CD19, IL10RB, IL11, MUC5AC, RXFP1, CCL16, FGF3, AHNAK, SEMA4G, RFX5, LRP1, RNASE3, NRG1, RASGRP1, CIITA, TNFSF8, TCHHL1, VIPR1, MX2, CD1C, HSPA2, HLA-DOB, CAMP, FASLG, XCL2, THPO, HLA-DMA, RBP5, FGFR4, CD8B, FABP6, CXCL11, SLC22A17, CCL15, TMSB10, ACVR2B, GRAP2, INSL5, C8G, NPY, HLA-DOA, JAK2, PTPN11, CKLF, HTN1, PIK3CB, IL38, MLN, NR1D1, HNF4G, HGF, TG, CD79B, ANGPTL7, PGLYRP4, TIE1, BRD8, PTGER1, LEFTY2, HAMP, CCL8, CR2, CXCR3, CER1, TNFRSF9, NFATC3, IGF1, CGA, PTH2, MICA, FABP2, NPR1, PSMB8, KLRK1, PTH2R, IL21, PLXNB3, RBP2, OPRD1, SCTR, PSMD3, OBP2B, NFKBIB, IL2, TANK, NRAS, HMGB1, AMBN, ULBP1, IL2RA, CCL5, TSHR, TLR7, CXCL14, GHRL, PAK1, MTNR1B, FABP9, EPOR, FGF11, DEFA5, FLT3LG, GHRHR, IL9R, FPR1, IL17RB, S100P, NCR1, LCN12, IL6, FGF20, CORT, UMODL1, VTN, KLRC4, RHOA, KIR3DL3, LANCL1, BMP5, SFTPD, HSPA6, GH2, SKIC2, RORC, MBL2, CREB1, CSK, MIA, DES, IL3RA, LCP2, IL17D, PLAAT4, AVPR1A, SEMA7A, FABP7, EBI3, FGF7, AVPR2, CD74, ROBO2, IFNE, CMTM8, TRPC4AP, NCR3, TAC1, NR2F2, CGB7, SOD1, MAP3K14, SEMA4D, IL17RD, CCL3L1, LIFR, ENG, CD3D, CD28, SOS1, GDF3, KIR3DL1, TRIM27, PRKCG, KIR3DL2, FLT1, CMTM6, CSF2RB, TNFSF12, LCN9, INS, MASP2, TNFRSF10A, DEFB126, IKBKB, ZAP70, S100A3, RARA, TMPRSS6, CD86
